Paper: PMC9729304 (part 17 of 25)
Gene lists read by software from the paper's tables and supplementary files (Rummagene). Names were converted to human gene symbols, whatever the organism studied; row order is not kept.

Column: 41467_2022_35043_MOESM8_ESM.xlsx-ACI_Control_cluster3-gene
Caption: cell expressing G2/M cell cycle phase markers (G2/Mhigh) or progenitor-like cells expressing alveolar markers (Elf**5**)  Supplementary Dataset 5
Genes (2134): ABCA1, ABCD3, ABHD14B, ABHD17C, ABHD2, ACAA2, ACACB, ACE2, ACER2, ACKR3, ACLY, ACP3, ACP5, ACP6, ACRBP, ACSL1, ACSM3, ACTA1, ACTA2, ACTB, ACTG1, ACTG2, ACTN1, ACTN4, ACTR3, ACVR1, ACVR2A, ADAMTS1, ADAMTS12, ADAMTS15, ADAMTS2, ADAMTS3, ADAMTS4, ADAMTS9, ADD1, ADD3, ADGRA3, ADGRF5, ADGRG1, ADGRL2, ADIPOR1, ADRA1A, ADSS2, AEBP1, AFAP1, AFAP1L2, AFDN, AFG2A, AGA, AGFG1, AGPAT4, AGPS, AGRN, AGTPBP1, AGTRAP, AHCTF1, AHNAK, AIG1, AJUBA, AKAP11, AKAP12, AKAP9, AKR1B1, AKR7A2, AKT3, AKTIP, ALAD, ALCAM, ALDH2, ALDH7A1, ALDOA, ALKBH5, ALPL, AMOTL1, AMPD3, ANAPC13, ANGPTL4, ANK3, ANKH, ANKRD11, ANKRD13C, ANKRD50, ANKRD6, ANO1, ANO3, ANPEP, ANTXR1, ANXA1, ANXA2, ANXA4, ANXA5, ANXA6, ANXA7, AOC3, APBB1IP, APH1A, APH1B, API5, APOE, APP, APPL2, AQP5, AR, ARC, AREG, ARF3, ARFGAP2, ARFGAP3, ARFGEF3, ARFIP2, ARG1, ARG2, ARHGAP12, ARHGAP20, ARHGAP21, ARHGAP26, ARHGAP29, ARHGAP31, ARHGAP35, ARHGAP42, ARHGAP5, ARHGAP8, ARHGAP9, ARHGEF10, ARHGEF16, ARHGEF25, ARHGEF28, ARHGEF40, ARID5A, ARL13B, ARL5B, ARL6IP5, ARPC1A, ARPC1B, ARRDC1, ARRDC4, ART4, AS3MT, ASAH1, ASAP1, ASAP2, ATAD2, ATF3, ATF4, ATP1A2, ATP1B1, ATP1B3, ATP2A2, ATP2B1, ATP2B4, ATP5F1E, ATP5MC1, ATP5MC3, ATP5ME, ATP5MG, ATP5PO, ATP6V1B1, ATP6V1B2, ATP8B1, ATRN, ATRNL1, ATXN1, AUTS2, AVPI1, AXL, AZIN1, B2M, B3GNT2, BACE2, BAIAP2, BAIAP2L1, BAMBI, BARX2, BASP1, BATF, BAZ1B, BAZ2A, BAZ2B, BCAP29, BCHE, BCKDHB, BCL2L11, BCL3, BCL6, BCL7C, BCO2, BEX3, BGN, BHLHA15, BICD1, BICDL2, BIK, BIRC2, BLOC1S1, BLTP3B, BLVRB, BMPR1B, BNIP2, BNIP3L, BNIPL, BOC, BRD1, BRI3, BRMS1, BSG, BSPRY, BST2, BTBD7, BTG2, BTN1A1, BTRC, BZW1, BZW2, C1GALT1, C1R, C1S, C4B, CABCOCO1, CACNA1C, CACNA2D1, CACYBP, CADPS2, CALD1, CALM1, CALM2, CALM3, CALML3, CALU, CAMK2D, CAMK4, CAND1, CANX, CAP1, CAPG, CAPN5, CAPN6, CAPN8, CAPZB, CARHSP1, CASK, CASP8AP2, CAST, CAV1, CAV2, CAVIN1, CAVIN2, CAVIN3, CBFB, CBLB, CBLC, CBX4, CCDC107, CCDC117, CCDC125, CCDC47, CCDC50, CCDC88A, CCDC9, CCN1, CCN2, CCND1, CCND2, CCNG1, CCNI, CCNL1, CCNT2, CCPG1, CCS, CCSER1, CCT2, CCT7, CD14, CD164, CD164L2, CD200, CD24, CD276, CD302, CD44, CD47, CD59, CD63, CD81, CD82, CD99, CDC42EP3, CDC42EP4, CDC50B, CDCA7L, CDH13, CDH3, CDK17, CDK2AP1, CDK2AP2, CDKN1A, CDKN1C, CDO1, CDR2, CEACAM1, CEBPB, CEBPD, CECR2, CELSR2, CEMIP2, CENPL, CENPV, CEP126, CEP162, CEP164, CEP350, CEP63, CEP70, CEP85L, CERS4, CFAP298, CFH, CFI, CFL1, CFL2, CGGBP1, CGN, CHD1, CHD3, CHD7, CHI3L1, CHKA, CHMP4C, CHN1, CHSY1, CHURC1, CIAO2A, CIB2, CIBAR1, CIRBP, CISD1, CISD2, CISH, CITED1, CITED4, CKB, CKS1B, CLCA1, CLCN3, CLDN3, CLDN4, CLDN7, CLDN8, CLDND1, CLIC1, CLIC4, CLINT1, CLIP2, CLMN, CLSTN1, CLTC, CLU, CLXN, CMIP, CMPK1, CMSS1, CMTM5, CMTM6, CMTM8, CNN1, CNOT1, CNP, CNPY2, COA3, COL12A1, COL14A1, COL16A1, COL17A1, COL18A1, COL2A1, COL4A1, COL4A2, COL4A4, COL4A5, COL5A2, COL6A1, COL6A2, COL7A1, COL9A1, COL9A2, COL9A3, COMMD1, COMT, COPB1, COPS4, COPS7A, COPS9, COQ10B, COTL1, COX16, COX17, COX6A1, COX6C, COX8A, CP, CPAP, CPD, CPM, CPNE3, CPNE8, CPT1A, CRB3, CREB3L4, CREB5, CRELD1, CREM, CRIM1, CRIP2, CRISPLD2, CRLS1, CRYAB, CSN1S1, CSRNP1, CSRP1, CST3, CST6, CTDP1, CTIF, CTNNAL1, CTNND2, CTSA, CTSD, CTSE, CTSH, CTSL, CTTNBP2, CTTNBP2NL, CUL3, CX3CL1, CXCL1, CXCL12, CXCL14, CXCL2, CXCL3, CYB561, CYB5A, CYB5R1, CYBA, CYCS, CYRIA, DAB2, DACH1, DACT3, DAD1, DAG1, DAP3, DAPK1, DBI, DCLK1, DCTN3, DDAH2, DDHD1, DDI2, DDIT4, DDOST, DDT, DDX17, DDX39A, DDX39B, DDX3X, DDX41, DDX6, DEK, DENND2B, DENND2C, DEPTOR, DERA, DESI2, DGKI, DGKZ, DHRS3, DHRS4, DHRS7, DHX32, DIAPH1, DIP2B, DIP2C, DIPK2A, DKK3, DLK2, DLL1, DMD, DMXL1, DMXL2, DNAH11, DNAJA1, DNAJA4, DNAJB1, DNAJB4, DNAJC10, DNAJC15, DNASE2, DNM2, DNPEP, DOCK5, DOCK7, DOP1B, DPEP1, DPP7, DPY19L1, DPYSL2, DPYSL3, DSC2, DSC3, DSG2, DSP, DST, DSTN, DTX3, DTX3L, DUSP1, DUSP14, DUSP3, DUSP4, DUSP6, DUSP7, DUSP8, DYNC1I2, DYNC2I1, DYNLL2, DYNLRB2, DYNLT3, DYRK3, DZIP1, DZIP1L, ECH1, ECHDC1, ECI1, EDNRA, EEF1A1, EEF1G, EEF2, EEF2K, EFEMP2, EFNB1, EFNB2, EFR3A, EGFL6, EGFR, EGR2, EHBP1, EHD4, EHF, EID1, EIF2AK2, EIF2AK3, EIF2AK4, EIF2B3, EIF3G, EIF3H, EIF3L, EIF3M, EIF4A1, EIF4A2, EIF4E, EIF4EBP1, EIF4G2, EIF4G3, ELF1, ELF3, ELF5, ELMO3, EMB, EML2, EMP1, EMP2, ENAH, ENC1, ENG, ENO1, ENOX1, ENPP5, ENTPD1, EP400, EPAS1, EPB41, EPB41L2, EPB41L3, EPCAM, EPDR1, EPHB1, EPHB4, EPHX1, EPRS1, EPS15, EPS8, EPS8L1, EPSTI1, ERAP1, ERBB2, ERBB3, ERBB4, ERG28, ERGIC3, ERLEC1, ERLIN1, ERN1, ERP29, ESCO1, ESR1, ESRP1, ESRP2, ESYT2, ETF1, ETFB, ETHE1, ETS2, ETV5, EVA1B, EVA1C, EVL, EVPL, EXPH5, EXT1, EZR, F11R, F3, FABP5, FADS1, FAM107B, FAM110A, FAM114A1, FAM13C, FAM184A, FAM20C, FAM241B, FAM3C, FAR1, FARP1, FAT1, FAT2, FBLIM1, FBLN2, FBN1, FBP2, FBXL22, FBXO11, FBXO30, FBXO32, FBXO6, FCGBP, FCHSD2, FDFT1, FDPS, FERMT1, FERMT2, FEZ1, FGD6, FGF1, FGFR1, FGFR2, FGFRL1, FGG, FHDC1, FHL3, FHOD3, FILIP1L, FJX1, FKBP4, FKBP9, FLNA, FLNB, FLOT1, FLVCR2, FMOD, FNBP1L, FNDC1, FNDC7, FOS, FOSB, FOSL1, FOXC1, FOXN3, FOXO1, FRMD4B, FRMD6, FRYL, FST, FSTL1, FTH1, FUBP1, FUCA1, FUCA2, FURIN, FUT8, FYN, FZD1, FZD7, G0S2, G3BP2, GABPA, GABRA1, GADD45A, GADD45B, GADD45G, GALNT12, GALNT18, GALNT2, GALNT7, GAPDH, GARIN4, GAS1, GAS6, GASK1B, GATA3, GATD3, GCC2, GCDH, GCNT1, GCNT2, GDA, GDF15, GDPD5, GEM, GFUS, GGH, GGTA1, GHR, GKAP1, GLG1, GLRX5, GLS, GLYR1, GMFG, GNAI2, GNAS, GNB2, GNG13, GOLGA4, GOLGB1, GOLIM4, GOLM2, GP2, GPAM, GPATCH4, GPATCH8, GPC1, GPC4, GPCPD1, GPM6B, GPNMB, GPR108, GPR37, GPRC5B, GPSM2, GPSM3, GPX1, GPX8, GRB14, GRHL2, GRK5, GSN, GSR, GSS, GSTA4, GSTP1, GSTT2, GTF2A1, GTF2I, GULP1, GXYLT1, H2AZ2, H3-3A, H3-3B, H3-5, H4C2, HACD1, HACD2, HDAC2, HDGFL3, HECA, HEG1, HEPACAM2, HES1, HEXA, HGF, HIBADH, HID1, HIF1A, HIGD2A, HINT2, HIVEP3, HK1, HK2, HM13, HMGCR, HMGCS2, HMGN2, HMGN3, HMOX1, HNRNPH1, HNRNPU, HNRNPUL2, HOMER2, HOOK1, HOPX, HPN, HS6ST1, HSD17B11, HSP90AA1, HSP90AB1, HSP90B1, HSPA13, HSPA14, HSPA1B, HSPA2, HSPA8, HSPB1, HSPD1, HSPH1, HTATIP2, HTRA1, HTT, HUNK, HYOU1, ICA1, ICAM1, ID4, IDH1, IDH3A, IER5, IER5L, IFI44, IFITM1, IFITM3, IFNGR1, IFRD1, IFT20, IGF1R, IGF2BP2, IGF2R, IGFBP2, IGFBP4, IGFBP5, IGFBP7, IGSF10, IGSF5, IL17B, IL18, IL33, IL6, IL6R, ILK, INHBB, INPP5F, INSIG1, IPPK, IQGAP1, IQGAP2, IRAG1, IRF1, IRF2BP2, IRF6, IRS2, IRX1, IRX2, IRX3, IRX4, IRX5, ISG20, ITGA1, ITGA2, ITGA6, ITGA8, ITGAV, ITGB1, ITGB6, ITGB8, ITM2B, ITPR1, ITPR2, ITPR3, ITPRID1, ITPRID2, ITSN1, JAG2, JAM2, JAM3, JDP2, JMJD1C, JMY, JOSD2, JPH1, JUN, JUNB, JUND, KANK1, KAT6B, KCNH1, KCNIP4, KCNK1, KCNQ5, KCTD1, KCTD14, KCTD15, KCTD4, KDELR1, KDELR3, KDM5B, KHDRBS1, KHDRBS3, KIDINS220, KIF13A, KIRREL1, KIT, KITLG, KLC3, KLF10, KLF13, KLF6, KLF7, KLHDC10, KLHL22, KLHL23, KLHL29, KLHL9, KMT2E, KMT5A, KNG1, KPNA1, KRCC1, KRT14, KRT15, KRT17, KRT18, KRT19, KRT23, KRT5, KRT7, KRT8, KSR1, KTN1, LAD1, LAMA1, LAMB1, LAMB3, LAMC1, LAMC2, LAMTOR1, LAMTOR2, LAMTOR4, LAMTOR5, LAPTM4A, LAPTM4B, LARP1B, LASP1, LATS2, LAYN, LBH, LBP, LCN2, LCP1, LDHA, LDHB, LDLR, LDLRAD4, LEFTY1, LGALS7, LGALSL, LGMN, LGR4, LHFPL2, LHFPL6, LIFR, LIMA1, LIMS2, LITAF, LIX1L, LLGL2, LMAN1, LMNA, LMO1, LMO4, LMO7, LMOD1, LMTK2, LONRF3, LPAR1, LPAR6, LPCAT2, LPGAT1, LPIN2, LPL, LRBA, LRCH1, LRIG3, LRP1, LRP12, LRP6, LRRC8C, LRRC8D, LRRFIP1, LSR, LTBP1, LTBP2, LTBP4, LUZP1, LYPD1, LYPD3, LYSMD3, MACC1, MACF1, MACROH2A1, MACROH2A2, MAD2L2, MAEA, MAFB, MAFF, MAGED2, MAGI1, MAGI2, MAGI3, MAL2, MALT1, MAML2, MAN1A1, MAN1A2, MAN1C1, MAN2A1, MAN2B1, MANBA, MAP1B, MAP1LC3A, MAP2, MAP3K1, MAP3K13, MAP3K20, MAP4, MAP4K3, MAP4K5, MAP7, MAP7D1, MAPK13, MAPK14, MAPK6, MAPKAPK2, MAPRE1, MARCKS, MARCKSL1, MARK2, MARVELD3, MATN2, MATR3, MAU2, MBP, MCAM, MCF2L, MCM4, MCTP2, MCUR1, MDFI, MDFIC, MDH1, MDK, MDM2, MDM4, ME1, MED13L, MED21, MEF2A, MEF2C, MEGF10, MERTK, MET, METTL9, MFGE8, MFSD6, MGARP, MGAT4B, MGAT5, MGLL, MGP, MGST1, MGST3, MIA, MIA2, MICALL1, MICOS10, MID1, MIDEAS, MIEN1, MINDY1, MINDY2, MKNK2, MLLT10, MLLT3, MLPH, MME, MMP15, MMP2, MMP3, MOB4, MOCS2, MPDU1, MPDZ, MPP7, MPPED2, MPRIP, MPZL1, MPZL2, MRFAP1, MRPL52, MRPL54, MRPS12, MRPS18B, MRPS21, MRPS24, MRPS33, MRPS6, MSMO1, MSN, MSRB1, MSRB2, MSRB3, MT-ATP6, MT-ATP8, MT-CO1, MT-CO2, MT-CO3, MT-CYB, MT-ND1, MT-ND4, MT-ND5, MT-ND6, MT1M, MT2A, MTA3, MTCL1, MTHFD1, MTHFD1L, MTSS1, MTUS1, MUC15, MUSTN1, MVB12B, MVP, MXD4, MXRA8, MYB, MYC, MYCBP2, MYG1, MYH10, MYH11, MYL12A, MYL6, MYL9, MYLK, MYO10, MYO5B, MYO5C, MYOF, N4BP1, N4BP2L2, NAB1, NABP1, NACA, NACC2, NAMPT, NANS, NAP1L1, NAP1L3, NASP, NAV2, NAXD, NCALD, NCKAP5, NCOA1, NCOA3, NCOA7, NDRG1, NDRG2, NDUFA11, NDUFA5, NDUFB5, NDUFB6, NDUFB8, NDUFB9, NDUFS8, NECAP2, NECTIN1, NECTIN2, NECTIN3, NECTIN4, NEDD4, NEDD4L, NEDD9, NEO1, NEXMIF, NEXN, NF1, NF2, NFE2L2, NFIB, NFIL3, NFKB1, NFKBIA, NFKBIZ, NFYB, NGRN, NHERF2, NHSL1, NIBAN1, NID1, NIPSNAP2, NIPSNAP3B, NKTR, NME2, NME3, NMI, NNAT, NOCT, NOP53, NOTCH2, NPAS2, NPDC1, NPNT, NPTN, NQO1, NR4A2, NRARP, NRBP1, NREP, NRG1, NRG2, NRP1, NRP2, NRTN, NSMCE4A, NSMF, NT5E, NTAN1, NTN1, NTRK3, NUCLEOLIN, NUDT2, NUMA1, NXPH3, OAT, ODF2L, ODR4, OGFRL1, OGT, OLA1, OLAH, OLFML2A, OPTN, ORAI2, OS9, OSBP, OSBPL6, OSBPL9, OSMR, OSR1, OTOS, OXA1L, OXCT1, OXR1, P2RX4, P3H1, P3H2, P3H3, P4HA1, P4HA2, PABPN1, PAK4, PALM2AKAP2, PAM, PANK2, PANK3, PANX1, PAPSS1, PAQR5, PAQR6, PARD3B, PARD6G, PARK7, PARP14, PARVA, PATZ1, PAWR, PBX2, PBX3, PBXIP1, PCCB, PCDH10, PCDH18, PCDH7, PCDH9, PCDHGC3, PCK2, PCLO, PCNA, PCP4, PDCL3, PDE4B, PDE4DIP, PDE7A, PDGFA, PDGFC, PDHA1, PDIA3, PDIA5, PDK4, PDLIM3, PDLIM4, PDLIM5, PDLIM7, PDPN, PDS5B, PDZD2, PDZD8, PDZRN3, PEBP1, PELI1, PELI2, PELO, PERP, PEX11A, PFDN5, PFKL, PFKP, PFN1, PGAM1, PGAP2, PGF, PGM5, PGPEP1, PGR, PGRMC2, PHACTR2, PHAX, PHB1, PHF3, PHLDA1, PHLDA3, PHLDB1, PHYH, PIGT, PIGX, PIK3C2A, PIK3CA, PIK3CB, PIK3R1, PIM3, PIP5K1B, PJA2, PKN1, PKP4, PLA2G12A, PLA2R1, PLAAT3, PLAT, PLCB4, PLCE1, PLCL2, PLD3, PLD5, PLEC, PLEKHA4, PLEKHB1, PLEKHF1, PLEKHH3, PLET1, PLG, PLIN2, PLK2, PLK3, PLOD1, PLP2, PLPP1, PLPP2, PLPP3, PLS3, PLTP, PLXDC2, PLXNA1, PLXNA2, PLXNB2, PMEPA1, PMP22, PMVK, PNISR, PNRC1, PODXL, POF1B, POFUT2, POGK, POGLUT1, POGLUT3, PON2, POPDC2, POR, POSTN, POU3F3, PPARD, PPDPF, PPFIA1, PPFIBP1, PPIC, PPIL4, PPL, PPM1L, PPP1CA, PPP1CB, PPP1R12A, PPP1R12B, PPP1R12C, PPP1R14A, PPP1R14B, PPP1R1B, PPP1R36, PPP1R37, PPP2R3A, PPP3CA, PPP3R1, PPP4R3A, PRAG1, PRDX1, PRDX2, PRDX4, PRDX6, PRELID1, PRELP, PREX2, PRICKLE1, PRICKLE2, PRKAB1, PRKAG1, PRKAR1A, PRKAR2B, PRKCA, PRKCH, PRKCI, PRKCSH, PRKRIP1, PRKX, PRLR, PRNP, PROCR, PROS1, PROX1, PRP4K, PRR27, PRR7, PRSS22, PRSS23, PRXL2B, PSAP, PSD3, PSMA3, PSMB10, PSMB2, PSMB9, PSME1, PSME2, PSME4, PTBP1, PTBP3, PTEN, PTGDS, PTGES, PTGES3L, PTK2B, PTMS, PTN, PTPN1, PTPN11, PTPN14, PTPRD, PTPRE, PTPRF, PTPRM, PTPRU, PTPRZ1, PTX3, PUM1, PURA, PVR, PWWP3B, PXDC1, PXDN, PXN, RAB10, RAB11B, RAB11FIP1, RAB15, RAB17, RAB18, RAB20, RAB22A, RAB25, RAB27A, RAB2A, RAB31, RAB32, RAB3D, RAB5IF, RAB6A, RABAC1, RABGEF1, RAC1, RACK1, RAD18, RAD50, RAD51AP2, RAI14, RALBP1, RALGDS, RAP1A, RAP1B, RARG, RARRES1, RASA1, RASD1, RASEF, RASL10A, RASL11A, RASL12, RASSF1, RASSF4, RASSF6, RASSF8, RBBP4, RBBP6, RBBP8, RBFOX2, RBM19, RBM47, RBMS3, RBP1, RBPMS, RBX1, RCAN1, RCN1, RCN2, RCN3, RECQL, REEP5, RELN, RERE, RETREG3, REXO2, REXO5, RFLNB, RGL3, RGS2, RGS4, RHEB, RHOC, RHOJ, RHOQ, RHOT1, RHPN2, RIF1, RILPL1, RIMS2, RIOK3, RIPK1, RNASEH2A, RNASET2, RND3, RNF10, RNF128, RNF144B, RNF150, RNF19A, RNF19B, RNF213, RNF5, RNH1, RNPEP, ROBO2, ROCK2, ROGDI, ROR2, RPL10, RPL11, RPL12, RPL13, RPL14, RPL15, RPL17, RPL18, RPL18A, RPL19, RPL23, RPL23A, RPL24, RPL26, RPL27, RPL27A, RPL28, RPL29, RPL30, RPL31, RPL32, RPL34, RPL35, RPL36, RPL36A, RPL36AL, RPL37A, RPL39, RPL4, RPL41, RPL5, RPL6, RPL9, RPLP0, RPLP1, RPN2, RPP21, RPRM, RPS10, RPS15, RPS15A, RPS16, RPS18, RPS20, RPS21, RPS23, RPS24, RPS27L, RPS29, RPS3, RPS3A, RPS5, RPS7, RPS8, RPSA, RRAGA, RRAS, RRBP1, RSBN1, RSPH9, RSPO3, RSRP1, RSU1, RTN1, RTN4, RUNDC1, RYBP, RYR3, S100A10, S100A6, S100B, SACK1F, SAMD4A, SARNP, SASH1, SAV1, SBNO2, SBSN, SCAP, SCARA3, SCARB2, SCD5, SCG5, SCHIP1, SCNN1A, SCP2, SCPEP1, SDC2, SDC3, SDC4, SDF2, SDF4, SDK2, SEC11A, SEC61B, SEC63, SECISBP2L, SELENOP, SEMA3A, SEMA3C, SEMA3E, SEMA5A, SEMA6D, SERINC2, SERINC5, SERPINB5, SERPINB9, SERPINE1, SERPINE2, SERPINH1, SERTAD1, SERTAD2, SERTAD4, SESN2, SESN3, SETBP1, SETD7, SF3B1, SFR1, SFRP1, SFRP2, SFXN3, SGCB, SGK1, SGSM2, SH2D4A, SH3D19, SH3GLB1, SH3GLB2, SHANK2, SHROOM3, SHTN1, SIDT1, SIGIRR, SIK1, SIK2, SIPA1L3, SIRT5, SKAP2, SKI, SKIL, SLC14A1, SLC16A1, SLC1A1, SLC1A5, SLC20A1, SLC23A2, SLC25A25, SLC25A30, SLC25A39, SLC25A4, SLC25A5, SLC2A1, SLC2A4, SLC30A1, SLC30A4, SLC38A2, SLC39A14, SLC39A6, SLC3A2, SLC41A1, SLC43A2, SLC44A1, SLC44A4, SLC45A3, SLC45A4, SLC50A1, SLC66A2, SLC68A1, SLC6A14, SLC6A6, SLC6A8, SLC7A11, SLC7A3, SLC7A5, SLC8A1, SLFN5, SLIT3, SLK, SLMAP, SMAGP, SMAP1, SMARCA1, SMARCA2, SMARCA4, SMARCA5, SMARCC2, SMARCD2, SMARCE1, SMC6, SMCO4, SMG6, SMIM14, SMIM22, SMIM3, SMIM31, SMIM7, SMOC2, SMS, SMTN, SNAI2, SND1, SNORC, SNRNP70, SNTB1, SNX18, SNX2, SOBP, SOCS1, SOCS3, SOCS5, SOD2, SORBS1, SORT1, SOSTDC1, SOX10, SOX5, SOX9, SP3, SPAG9, SPARC, SPART, SPATA13, SPATS2L, SPCS3, SPDEF, SPECC1, SPEF2, SPEG, SPHK1, SPINT1, SPINT2, SPRED1, SPRY1, SPRYD7, SPTBN2, SPTSSA, SPTSSB, SQOR, SRC, SREBF1, SREBF2, SRGAP3, SRGN, SRP19, SRPRA, SRPX, SRSF3, SSBP3, SSPN, SSR2, SSR4, ST13, ST14, ST3GAL1, ST3GAL4, ST6GAL1, ST6GALNAC2, STAP2, STARD10, STARD3, STAT3, STBD1, STC1, STC2, STEAP4, STK40, STMN1, STON2, STOX2, STRBP, STRN3, STX16, STXBP3, STXBP6, SUCO, SULF2, SV2C, SVIL, SYF2, SYNCRIP, SYNM, SYNPO2, SYTL2, TAB2, TACC1, TACC2, TACSTD2, TADA2A, TAF10, TAF4B, TAFA5, TAGLN, TAGLN2, TANC1, TANK, TAOK3, TAPBP, TAPBPL, TARS1, TAS1R2, TAX1BP1, TBC1D1, TBC1D8, TBX3, TCEA3, TCEAL9, TCF7L2, TEAD1, TECPR1, TECR, TENM2, TENT4A, TEP1, TES, TFAM, TFAP2B, TFAP2C, TGFB1, TGFB1I1, TGFB3, TGFBR2, TGFBR3, TGIF1, TGM2, TGOLN2, THBS1, THRB, THRSP, TIAM1, TIMM13, TIMP2, TIMP3, TIMP4, TINAGL1, TIPARP, TJP3, TKT, TLCD4, TLE2, TLE3, TLE4, TLL1, TLN1, TLN2, TM4SF1, TM9SF2, TM9SF3, TM9SF4, TMBIM4, TMBIM6, TMCC3, TMED10, TMED3, TMED4, TMED9, TMEM14A, TMEM150C, TMEM176A, TMEM176B, TMEM179B, TMEM184A, TMEM200C, TMEM205, TMEM229A, TMEM263, TMEM38B, TMEM41A, TMEM47, TMEM54, TMEM59, TMEM63A, TMEM63B, TMEM87A, TMEM98, TMOD3, TMPO, TMSB10, TMSB4X, TNFAIP3, TNFRSF11A, TNFRSF11B, TNFRSF12A, TNFRSF19, TNFRSF1A, TNFRSF21, TNFSF10, TNFSF12, TNIK, TNRC18, TNRC6A, TNS1, TNS3, TOB1, TOMM20, TOP1, TOR1AIP1, TOR2A, TP53, TP53I3, TP63, TP73, TPD52, TPD52L1, TPH1, TPM1, TPM2, TPR, TRABD, TRAK2, TRAPPC10, TRAPPC6A, TRERF1, TRIB1, TRIL, TRIM2, TRIM29, TRIM3, TRIM34, TRIM8, TRIO, TRIOBP, TRIQK, TRMT6, TRPM3, TRPM4, TRPS1, TSC22D1, TSG101, TSHZ2, TSLIG1, TSLIG3A, TSPAN1, TSPAN12, TSPAN2, TSPAN3, TSPO, TSPYL1, TSPYL2, TTC28, TTC3, TTC7A, TTC9, TUBA1A, TUBA4A, TUBB, TUBB2A, TUBB6, TUSC3, TUT4, TWF1, TWSG1, TXN, TXNDC17, TXNIP, TXNL4A, TXNRD1, U2AF1, UAP1, UBASH3B, UBC, UBE2D3, UBE2E3, UBE2H, UBE2K, UBE2Q2, UBE2S, UBE4B, UBLCP1, UCP2, UFM1, UGGT1, UGT1A1, ULK1, ULK2, UNC119B, UNC13B, UNC5B, UPF3B, UPK1B, USP38, UTRN, UXS1, VAPA, VAPB, VASP, VAT1, VAV3, VBP1, VCAN, VCL, VDAC1, VDR, VEZF1, VGLL4, VILL, VIM, VPS13A, VPS13C, VPS28, VPS35, VPS37B, VRK3, VSIR, VSNL1, VTCN1, VWA1, WASHC4, WDFY2, WDR1, WDR55, WEE1, WFDC2, WIPF1, WLS, WNK4, WNT4, WNT5B, WNT6, WSB1, WWC2, WWP1, WWTR1, XBP1, XDH, YAP1, YBX3, YES1, YPEL3, YTHDC1, YWHAE, YWHAG, YWHAQ, ZBED3, ZBTB10, ZBTB20, ZBTB43, ZC3H11A, ZC3H12A, ZCCHC24, ZDHHC18, ZFAND2A, ZFAND5, ZFHX3, ZFP36, ZFP36L1, ZFP36L2, ZFP91, ZFR, ZKSCAN1, ZMYND8, ZNRF2, ZWINT, ZYX
